Paper: PMC11976298
Source: Rummagene, which extracts columns of genes from supplementary tables. Genes are given as human symbols even where the study used another organism, and not in the table's order.

Column: 41375_2025_2525_MOESM7_ESM.xlsx-Sheet_1-gene; 41375_2025_2525_MOESM7_ESM.xlsx-median-gene; 41375_2025_2525_MOESM7_ESM.xlsx-mean-gene
Genes (34): AP1B1 SOCS1 DOCK10 MKNK1 VDR SLC39A8 CLCN5 SPINT2 RNF19B HOMER2 VMP1 PALLD PCED1B TMEM71 AMIGO2 ZBTB8A CLEC4A SLC37A3 IGSF3 SNX8 AUH CYSLTR1 MOB3C ARHGEF17 TREML2 CHSY1 NFIL3 IL6 MAP3K14 HLX HHEX QSOX1 ZNF443 CISH
